Source: Rummagene, which extracts columns of genes from supplementary tables. Genes are given as human symbols even where the study used another organism, and not in the table's order.

Genes (676): A4GALT, ABCA1, ABCA3, ABI3BP, ACTBL2, ACVR1B, ADAM17, ADAM8, ADAMTS6, ADCK2, ADI1, ADM, ADM2, AGAP1, AIF1L, ALDH3B1, ANGPT2, ANGPTL2, APOBEC3D, APOBEC3F, APOBEC3G, APOL1, APOL2, APOL3, APOL6, ARHGAP25, ARHGAP35, ARHGEF40, ARID5A, ARL5B, ARMCX1, ARRB2, ARRDC3, ATF3, ATOH8, ATP13A3, ATP6V0E2, B3GNT5, B4GALT1, B4GALT5, B4GAT1, BAD, BAG1, BAIAP2, BATF2, BATF3, BAZ1A, BBC3, BCL2L11, BCL3, BCL6, BCL6B, BHLHE40, BHLHE41, BIRC3, BIVM, BLZF1, BMF, BRI3BP, BTG1, BTN3A1, BTN3A3, C17orf67, C1QTNF1, C1R, C1S, C21orf58, C2CD4A, C2CD4B, C3, CA12, CA2, CACNA1A, CADM3, CARD6, CASP4, CAVIN2, CBX2, CBX6, CBX7, CCDC71L, CCL2, CCL20, CCL5, CCNL1, CD40, CD44, CD47, CD93, CDH5, CEACAM1, CEBPD, CENPM, CFLAR, CGAS, CLDN1, CLDN14, CLEC2D, CLEC4E, CMPK2, CNDP2, CNKSR3, COMTD1, COXFA4L3, CROT, CRYAB, CSF1, CSF3, CTDSPL, CTHRC1, CTSC, CTSS, CX3CL1, CXCL1, CXCL10, CXCL11, CXCL2, CXCL3, CXCL5, CXCL6, CXCL8, CXXC5, CYGB, CYLD, DAB2, DDX60L, DGAT1, DHX58, DIO2, DIXDC1, DNAJA1, DNER, DNPEP, DOCK4, DPYSL3, DRAM1, DSE, DSP, DTNB, DUSP16, DUSP23, DUSP4, DUSP5, DUSP6, DYNLT1, E2F1, E2F2, E2F8, EEF2K, EFNA1, EFNB1, EFNB2, EMP2, EPSTI1, ERGIC1, ERMP1, ERN1, ESM1, ETS1, ETS2, ETV7, F11R, FAM171A2, FAM220A, FAXDC2, FBN1, FBXO17, FEZ1, FGD6, FGF2, FGF5, FLNC, FNDC3B, FOSL1, FOXF1, FRMD4A, FRMD6, FRY, FST, FYTTD1, G0S2, GADD45B, GALK1, GALNT10, GALNT15, GANC, GAS2L1, GBP1, GBP2, GBP3, GBP4, GBP5, GCA, GCH1, GDF15, GFOD1, GIMAP4, GJA1, GK5, GLRX5, GMPR, GNG11, GOLM1, GPATCH11, GPD1L, GPR176, GPRC5B, GPX8, GRAMD2B, GRB10, GRB14, GREM1, H2AC6, HADH, HAPLN3, HBEGF, HDAC9, HECW2, HELZ2, HERC5, HERC6, HES6, HHIP, HIF1A, HIF3A, HIVEP2, HLA-A, HLA-B, HLA-E, HLA-F, HMGA2, HMGCS1, HRCT1, HSCB, HSH2D, ICAM1, ID1, ID2, IDH2, IER2, IER3, IFI35, IFI44, IFIH1, IFIT1, IFIT2, IFIT3, IFIT5, IFNAR2, IGF2BP3, IGFBP3, IKBKE, IL15RA, IL18BP, IL1A, IL1B, IL1RN, IL23A, IL24, IL32, IL4I1, IL6, IL6R, IL7R, IMPDH1, INHBA, INSIG1, INSR, IRAK2, IRF1, IRF2, IRF6, IRS1, ISG15, ISG20, ITGA2, ITGB4, JADE1, JAG1, JAK2, JAK3, JDP2, JUN, JUNB, KAZALD1, KBTBD8, KCNK15, KCNT2, KDELR3, KLF4, KRT19, KRT80, KYAT1, LACC1, LAMB3, LAMC1, LAMC2, LAMP3, LAP3, LDLR, LDLRAP1, LGALS8, LGALS9, LGMN, LHFPL6, LHX9, LIFR, LIMS2, LIPG, LITAF, LNPK, LPAR6, LRG1, LRRC20, LRRC32, LSS, LST1, LTA, LTB, LYN, LYSMD2, LYST, MAFF, MAGI1, MAOA, MAPK9, MARCHF3, MARCKS, MBOAT2, MCM6, MDK, MEDAG, METRN, MEX3D, MLKL, MLPH, MOB3C, MOV10, MRC2, MSX1, MT1E, MT1M, MT2A, MTHFD2L, MTMR11, MVB12B, MX1, MX2, MXD1, MXD4, MYD88, MYH10, MYL9, MYLK, MYO10, MYO1B, NAMPT, NAV3, NBN, NCEH1, NCOA7, NDRG3, NEBL, NEK6, NEURL1B, NEURL3, NFE2L1, NFE2L3, NFIA, NFKB1, NFKB2, NFKBIA, NFKBIE, NFKBIZ, NID1, NINJ1, NIPAL3, NKX3-1, NMI, NOCT, NPR3, NR3C1, NR4A2, NRGN, NT5C2, NT5C3A, NT5E, NTHL1, NUAK2, NUB1, NUPR1, OAS1, OAS2, OAS3, OASL, OCEL1, ODF2L, OPTN, OTUD4, P2RX4, P2RX7, P3H4, PACSIN3, PANX1, PAQR5, PARD6A, PARP14, PCYOX1, PDCD1LG2, PDE10A, PDE4A, PDE4B, PDE4DIP, PDGFC, PDGFRL, PDK4, PDLIM2, PDP1, PDZD2, PECR, PELI1, PHF11, PHLDA1, PHLDB2, PID1, PIK3CD, PLA1A, PLA2G4C, PLA2R1, PLAAT4, PLAU, PLAUR, PLD1, PLEKHA4, PLEKHN1, PLK2, PLPP3, PMAIP1, PML, PNPT1, POU2F2, PPFIBP1, PPM1K, PPP1R15A, PPP1R18, PPP3CA, PRADC1, PRKAR2A, PRKD2, PRR15, PRR7, PRRT3, PRXL2A, PRXL2B, PSMA4, PSMB8, PSMB9, PSME2, PSTPIP2, PTGES, PTX3, PXMP2, PXMP4, RAB11FIP1, RAB3D, RAB42, RAB8B, RALA, RALGAPA2, RAPGEF5, RASGRF2, RBM43, RELA, RELB, RHBDF2, RICTOR, RIGI, RIPK2, RIPOR3, RND1, RND3, RNF114, RNF187, RNF19B, RNF213, RNF41, ROR1, RPGR, RPS6KA2, RPS6KC1, RRAD, RSAD2, RTKN2, RTP4, RUNDC3B, RUNX3, SAA1, SAA2, SAMD1, SAMD9, SAMD9L, SAT1, SCARB2, SCARF1, SCD5, SDC1, SECTM1, SELE, SEMA3A, SEMA3C, SEMA3D, SEMA6C, SERPINB8, SERPINB9, SERPINE2, SFN, SFR1, SGIP1, SHE, SHFL, SIRPB2, SIX1, SKP2, SLC11A2, SLC12A2, SLC12A7, SLC15A3, SLC16A12, SLC16A6, SLC19A1, SLC25A28, SLC25A37, SLC26A2, SLC2A11, SLC2A6, SLC35E2B, SLC38A5, SLC43A3, SLC7A2, SLFN5, SMAD3, SMAD6, SMAD9, SMIM10, SMOX, SMYD3, SNRPN, SNTA1, SORBS1, SOX17, SP100, SP110, SP140L, SPC24, SPRY1, SPSB1, SQLE, SQOR, SQSTM1, STAP2, STAT1, STAT2, STC2, STEAP1, STEAP1B, STK10, STRBP, SULT1A1, SYBU, SYNE1, SYNPO2, TAP1, TAP2, TAPBP, TCAF2, TCF19, TENT5A, TFAP4, TFPI2, TFRC, TGFBR1, THBS1, THEM6, THEMIS2, THRA, THSD1, TIFA, TIMP4, TLE2, TLR2, TLR3, TM4SF1, TMEM106A, TMEM106C, TMEM132A, TMEM14A, TMEM156, TMEM171, TMEM204, TMEM217, TMEM229B, TMEM25, TMEM38A, TMEM64, TMEM87B, TMEM9, TMSB4X, TMT1A, TNF, TNFAIP2, TNFAIP3, TNFAIP6, TNFAIP8, TNFRSF1B, TNFRSF21, TNFSF10, TNFSF13B, TNIP1, TOX2, TRADD, TRAF1, TRAF3IP2, TRAFD1, TRANK1, TRIB1, TRIM21, TRIM22, TRIM25, TRIM47, TRIM5, TRIM7, TSC22D1, TSC22D3, TSHZ1, TSPAN15, TTC3, TYMP, UBE2E1, UBE2L6, USP15, USP18, USP54, UXS1, VCAM1, VLDLR, VMP1, VPS26B, WARS1, WASHC2A, WSCD1, WTAP, XAF1, XBP1, XDH, XRN1, YPEL2, YPEL3, ZBTB16, ZBTB18, ZC3H12A, ZC3H12C, ZC3HAV1, ZFP36L1, ZFPM2, ZFYVE26, ZHX3, ZNF281, ZNF367, ZNF395, ZNF438, ZNF48, ZNF618, ZNF697, ZNF703, ZNF827, ZNFX1
Column: 41598_2019_55409_MOESM2_ESM.xlsx-BMECs_NM-Unnamed_1
Caption: 726 genes were found to be differentially expressed in MafA exposed cells (Supplementary dataset **S2**)  Supplementary dataset 2

Genes (677): A4GALT, ABCA1, ABCA3, ABI3BP, ACTBL2, ACVR1B, ADAM17, ADAM8, ADAMTS6, ADCK2, ADI1, ADM, ADM2, AGAP1, AIF1L, ALDH3B1, ANGPT2, ANGPTL2, APOBEC3D, APOBEC3F, APOBEC3G, APOL1, APOL2, APOL3, APOL6, ARHGAP25, ARHGAP35, ARHGEF40, ARID5A, ARL5B, ARMCX1, ARRB2, ARRDC3, ATF3, ATOH8, ATP13A3, ATP6V0E2, B3GNT5, B4GALT1, B4GALT5, B4GAT1, BAD, BAG1, BAIAP2, BATF2, BATF3, BAZ1A, BBC3, BCL2L11, BCL3, BCL6, BCL6B, BHLHE40, BHLHE41, BIRC3, BIVM, BLZF1, BMF, BRI3BP, BTG1, BTN3A1, BTN3A3, C17orf67, C1QTNF1, C1R, C1S, C21orf58, C2CD4A, C2CD4B, C3, CA12, CA2, CACNA1A, CADM3, CARD6, CASP4, CAVIN2, CBX2, CBX6, CBX7, CCDC71L, CCL2, CCL20, CCL5, CCNL1, CD40, CD44, CD47, CD93, CDH5, CEACAM1, CEBPD, CENPM, CFLAR, CGAS, CLDN1, CLDN14, CLEC2D, CLEC4E, CMPK2, CNDP2, CNKSR3, COMTD1, COXFA4L3, CROT, CRYAB, CSF1, CSF3, CTDSPL, CTHRC1, CTSC, CTSS, CX3CL1, CXCL1, CXCL10, CXCL11, CXCL2, CXCL3, CXCL5, CXCL6, CXCL8, CXXC5, CYGB, CYLD, DAB2, DDX60L, DGAT1, DHX58, DIO2, DIXDC1, DNAJA1, DNER, DNPEP, DOCK4, DPYSL3, DRAM1, DSE, DSP, DTNB, DUSP16, DUSP23, DUSP4, DUSP5, DUSP6, DYNLT1, E2F1, E2F2, E2F8, EEF2K, EFNA1, EFNB1, EFNB2, EMP2, EPSTI1, ERGIC1, ERMP1, ERN1, ESM1, ETS1, ETS2, ETV7, F11R, FAM171A2, FAM220A, FAXDC2, FBN1, FBXO17, FEZ1, FGD6, FGF2, FGF5, FLNC, FNDC3B, FOSL1, FOXF1, FRMD4A, FRMD6, FRY, FST, FYTTD1, G0S2, GADD45B, GALK1, GALNT10, GALNT15, GANC, GAS2L1, GBP1, GBP2, GBP3, GBP4, GBP5, GCA, GCH1, GDF15, GFOD1, GIMAP4, GJA1, GK5, GLRX5, GMPR, GNG11, GOLM1, GPATCH11, GPD1L, GPR176, GPRC5B, GPX8, GRAMD2B, GRB10, GRB14, GREM1, H2AC6, HADH, HAPLN3, HBEGF, HDAC9, HECW2, HELZ2, HERC5, HERC6, HES6, HHIP, HIF1A, HIF3A, HIVEP2, HLA-A, HLA-B, HLA-E, HLA-F, HMGA2, HMGCS1, HRCT1, HSCB, HSH2D, ICAM1, ID1, ID2, IDH2, IER2, IER3, IFI35, IFI44, IFIH1, IFIT1, IFIT2, IFIT3, IFIT5, IFNAR2, IGF2BP3, IGFBP3, IKBKE, IL15RA, IL18BP, IL1A, IL1B, IL1RN, IL23A, IL24, IL32, IL4I1, IL6, IL6R, IL7R, IMPDH1, INHBA, INSIG1, INSR, IRAK2, IRF1, IRF2, IRF6, IRS1, ISG15, ISG20, ITGA2, ITGB4, JADE1, JAG1, JAK2, JAK3, JDP2, JUN, JUNB, KAZALD1, KBTBD8, KCNK15, KCNT2, KDELR3, KLF4, KLHL23, KRT19, KRT80, KYAT1, LACC1, LAMB3, LAMC1, LAMC2, LAMP3, LAP3, LDLR, LDLRAP1, LGALS8, LGALS9, LGMN, LHFPL6, LHX9, LIFR, LIMS2, LIPG, LITAF, LNPK, LPAR6, LRG1, LRRC20, LRRC32, LSS, LST1, LTA, LTB, LYN, LYSMD2, LYST, MAFF, MAGI1, MAOA, MAPK9, MARCKS, MBOAT2, MCM6, MDK, MEDAG, METRN, MEX3D, MLKL, MLPH, MOB3C, MOV10, MRC2, MSX1, MT1E, MT1M, MT2A, MTHFD2L, MTMR11, MVB12B, MX1, MX2, MXD1, MXD4, MYD88, MYH10, MYL9, MYLK, MYO10, MYO1B, NAMPT, NAV3, NBN, NCEH1, NCOA7, NDRG3, NEBL, NEK6, NEURL1B, NEURL3, NFE2L1, NFE2L3, NFIA, NFKB1, NFKB2, NFKBIA, NFKBIE, NFKBIZ, NID1, NINJ1, NIPAL3, NKX3-1, NMI, NOCT, NPR3, NR3C1, NR4A2, NRGN, NT5C2, NT5C3A, NT5E, NTHL1, NUAK2, NUB1, NUPR1, OAS1, OAS2, OAS3, OASL, OCEL1, ODF2L, OPTN, OTUD4, P2RX4, P2RX7, P3H4, PACSIN3, PANX1, PAQR5, PARD6A, PARP14, PCYOX1, PDCD1LG2, PDE10A, PDE4A, PDE4B, PDE4DIP, PDGFC, PDGFRL, PDK4, PDLIM2, PDP1, PDZD2, PECR, PELI1, PHF11, PHLDA1, PHLDB2, PID1, PIK3CD, PLA1A, PLA2G4C, PLA2R1, PLAAT4, PLAU, PLAUR, PLD1, PLEKHA4, PLEKHN1, PLK2, PLPP3, PMAIP1, PML, PNPT1, POU2F2, PPFIBP1, PPM1K, PPP1R15A, PPP1R18, PPP3CA, PRADC1, PRKAR2A, PRKD2, PRR15, PRR7, PRRT3, PRXL2A, PRXL2B, PSMA4, PSMB8, PSMB9, PSME2, PSTPIP2, PTGES, PTX3, PXMP2, PXMP4, RAB11FIP1, RAB3D, RAB42, RAB8B, RALA, RALGAPA2, RAPGEF5, RASGRF2, RBM43, RELA, RELB, RHBDF2, RICTOR, RIGI, RIPK2, RIPOR3, RND1, RND3, RNF114, RNF187, RNF19B, RNF213, RNF41, ROR1, RPGR, RPS6KA2, RPS6KC1, RRAD, RSAD2, RTKN2, RTP4, RUNDC3B, RUNX3, SAA1, SAA2, SAMD1, SAMD9, SAMD9L, SAT1, SCARB2, SCARF1, SCD5, SDC1, SECTM1, SELE, SEMA3A, SEMA3C, SEMA3D, SEMA6C, SERPINB8, SERPINB9, SERPINE2, SFN, SFR1, SGIP1, SHE, SHFL, SIRPB2, SIX1, SKP2, SLC11A2, SLC12A2, SLC12A7, SLC15A3, SLC16A12, SLC16A6, SLC19A1, SLC25A28, SLC25A37, SLC26A2, SLC2A11, SLC2A6, SLC35E2B, SLC38A5, SLC43A3, SLC7A2, SLFN5, SMAD3, SMAD6, SMAD9, SMIM10, SMOX, SMYD3, SNRPN, SNTA1, SOD2, SORBS1, SOX17, SP100, SP110, SP140L, SPC24, SPRY1, SPSB1, SQLE, SQOR, SQSTM1, STAP2, STAT1, STAT2, STC2, STEAP1, STEAP1B, STK10, STRBP, SULT1A1, SYBU, SYNE1, SYNPO2, TAP1, TAP2, TAPBP, TCAF2, TCF19, TENT5A, TFAP4, TFPI2, TFRC, TGFBR1, THBS1, THEM6, THEMIS2, THRA, THSD1, TIFA, TIMP4, TLE2, TLR2, TLR3, TM4SF1, TMEM106A, TMEM106C, TMEM132A, TMEM14A, TMEM156, TMEM171, TMEM204, TMEM217, TMEM229B, TMEM25, TMEM38A, TMEM64, TMEM87B, TMEM9, TMSB4X, TMT1A, TNF, TNFAIP2, TNFAIP3, TNFAIP6, TNFAIP8, TNFRSF1B, TNFRSF21, TNFSF10, TNFSF13B, TNIP1, TOX2, TRADD, TRAF1, TRAF3IP2, TRAFD1, TRANK1, TRIB1, TRIM21, TRIM22, TRIM25, TRIM47, TRIM5, TRIM7, TSC22D1, TSC22D3, TSHZ1, TSPAN15, TTC3, TYMP, UBE2E1, UBE2L6, USP15, USP18, USP54, UXS1, VCAM1, VLDLR, VMP1, VPS26B, WARS1, WASHC2A, WSCD1, WTAP, XAF1, XBP1, XDH, XRN1, YPEL2, YPEL3, ZBTB16, ZBTB18, ZC3H12A, ZC3H12C, ZC3HAV1, ZFP36L1, ZFPM2, ZFYVE26, ZHX3, ZNF281, ZNF367, ZNF395, ZNF438, ZNF48, ZNF618, ZNF697, ZNF703, ZNF827, ZNFX1
Column: 41598_2019_55409_MOESM2_ESM.xlsx-BMECs_NM-Unnamed_2
Caption: 726 genes were found to be differentially expressed in MafA exposed cells (Supplementary dataset **S2**)  Supplementary dataset 2

Genes (678): A4GALT, ABCA1, ABCA3, ABI3BP, ACTBL2, ACVR1B, ADAM17, ADAM8, ADAMTS6, ADCK2, ADI1, ADM, ADM2, AGAP1, AIF1L, ALDH3B1, ANGPT2, ANGPTL2, APOBEC3D, APOBEC3F, APOBEC3G, APOL1, APOL2, APOL3, APOL6, ARHGAP25, ARHGAP35, ARHGEF40, ARID5A, ARL5B, ARMCX1, ARRB2, ARRDC3, ATF3, ATOH8, ATP13A3, ATP6V0E2, B3GNT5, B4GALT1, B4GALT5, B4GAT1, BAD, BAG1, BAIAP2, BATF2, BATF3, BAZ1A, BBC3, BCL2L11, BCL3, BCL6, BCL6B, BHLHE40, BHLHE41, BIRC3, BIVM, BLZF1, BMF, BRI3BP, BTG1, BTN3A1, BTN3A3, C17orf67, C1QTNF1, C1R, C1S, C21orf58, C2CD4A, C2CD4B, C3, CA12, CA2, CACNA1A, CADM3, CARD6, CASP4, CAVIN2, CBX2, CBX6, CBX7, CCDC71L, CCL2, CCL20, CCL5, CCNL1, CD40, CD44, CD47, CD93, CDH5, CEACAM1, CEBPD, CENPM, CFLAR, CGAS, CLDN1, CLDN14, CLEC2D, CLEC4E, CMPK2, CNDP2, CNKSR3, COMTD1, COXFA4L3, CROT, CRYAB, CSF1, CSF3, CTDSPL, CTHRC1, CTSC, CTSS, CX3CL1, CXCL1, CXCL10, CXCL11, CXCL2, CXCL3, CXCL5, CXCL6, CXCL8, CXXC5, CYGB, CYLD, DAB2, DDX60L, DGAT1, DHX58, DIO2, DIXDC1, DNAJA1, DNER, DNPEP, DOCK4, DPYSL3, DRAM1, DSE, DSP, DTNB, DUSP16, DUSP23, DUSP4, DUSP5, DUSP6, DYNLT1, E2F1, E2F2, E2F8, EEF2K, EFNA1, EFNB1, EFNB2, EMP2, EPSTI1, ERGIC1, ERMP1, ERN1, ESM1, ETS1, ETS2, ETV7, F11R, FAM171A2, FAM220A, FAXDC2, FBN1, FBXO17, FEZ1, FGD6, FGF2, FGF5, FLNC, FNDC3B, FOSL1, FOXF1, FRMD4A, FRMD6, FRY, FST, FYTTD1, G0S2, GADD45B, GALK1, GALNT10, GALNT15, GANC, GAS2L1, GBP1, GBP2, GBP3, GBP4, GBP5, GCA, GCH1, GDF15, GFOD1, GIMAP4, GJA1, GK5, GLRX5, GMPR, GNG11, GOLM1, GPATCH11, GPD1L, GPR176, GPRC5B, GPX8, GRAMD2B, GRB10, GRB14, GREM1, H2AC6, HADH, HAPLN3, HBEGF, HDAC9, HECW2, HELZ2, HERC5, HERC6, HES6, HHIP, HIF1A, HIF3A, HIVEP2, HLA-A, HLA-B, HLA-E, HLA-F, HMGA2, HMGCS1, HRCT1, HSCB, HSH2D, ICAM1, ID1, ID2, IDH2, IER2, IER3, IFI35, IFI44, IFIH1, IFIT1, IFIT2, IFIT3, IFIT5, IFNAR2, IGF2BP3, IGFBP3, IKBKE, IL15RA, IL18BP, IL1A, IL1B, IL1RN, IL23A, IL24, IL32, IL4I1, IL6, IL6R, IL7R, IMPDH1, INHBA, INSIG1, INSR, IRAK2, IRF1, IRF2, IRF6, IRS1, ISG15, ISG20, ITGA2, ITGB4, JADE1, JAG1, JAK2, JAK3, JDP2, JUN, JUNB, KAZALD1, KBTBD8, KCNK15, KCNT2, KDELR3, KLF4, KLHL23, KRT19, KRT80, KYAT1, LACC1, LAMB3, LAMC1, LAMC2, LAMP3, LAP3, LDLR, LDLRAP1, LGALS8, LGALS9, LGMN, LHFPL6, LHX9, LIFR, LIMS2, LIPG, LITAF, LNPK, LPAR6, LRG1, LRRC20, LRRC32, LSS, LST1, LTA, LTB, LYN, LYSMD2, LYST, MAFF, MAGI1, MAOA, MAPK9, MARCHF3, MARCKS, MBOAT2, MCM6, MDK, MEDAG, METRN, MEX3D, MLKL, MLPH, MOB3C, MOV10, MRC2, MSX1, MT1E, MT1M, MT2A, MTHFD2L, MTMR11, MVB12B, MX1, MX2, MXD1, MXD4, MYD88, MYH10, MYL9, MYLK, MYO10, MYO1B, NAMPT, NAV3, NBN, NCEH1, NCOA7, NDRG3, NEBL, NEK6, NEURL1B, NEURL3, NFE2L1, NFE2L3, NFIA, NFKB1, NFKB2, NFKBIA, NFKBIE, NFKBIZ, NID1, NINJ1, NIPAL3, NKX3-1, NMI, NOCT, NPR3, NR3C1, NR4A2, NRGN, NT5C2, NT5C3A, NT5E, NTHL1, NUAK2, NUB1, NUPR1, OAS1, OAS2, OAS3, OASL, OCEL1, ODF2L, OPTN, OTUD4, P2RX4, P2RX7, P3H4, PACSIN3, PANX1, PAQR5, PARD6A, PARP14, PCYOX1, PDCD1LG2, PDE10A, PDE4A, PDE4B, PDE4DIP, PDGFC, PDGFRL, PDK4, PDLIM2, PDP1, PDZD2, PECR, PELI1, PHF11, PHLDA1, PHLDB2, PID1, PIK3CD, PLA1A, PLA2G4C, PLA2R1, PLAAT4, PLAU, PLAUR, PLD1, PLEKHA4, PLEKHN1, PLK2, PLPP3, PMAIP1, PML, PNPT1, POU2F2, PPFIBP1, PPM1K, PPP1R15A, PPP1R18, PPP3CA, PRADC1, PRKAR2A, PRKD2, PRR15, PRR7, PRRT3, PRXL2A, PRXL2B, PSMA4, PSMB8, PSMB9, PSME2, PSTPIP2, PTGES, PTX3, PXMP2, PXMP4, RAB11FIP1, RAB3D, RAB42, RAB8B, RALA, RALGAPA2, RAPGEF5, RASGRF2, RBM43, RELA, RELB, RHBDF2, RICTOR, RIGI, RIPK2, RIPOR3, RND1, RND3, RNF114, RNF187, RNF19B, RNF213, RNF41, ROR1, RPGR, RPS6KA2, RPS6KC1, RRAD, RSAD2, RTKN2, RTP4, RUNDC3B, RUNX3, SAA1, SAA2, SAMD1, SAMD9, SAMD9L, SAT1, SCARB2, SCARF1, SCD5, SDC1, SECTM1, SELE, SEMA3A, SEMA3C, SEMA3D, SEMA6C, SERPINB8, SERPINB9, SERPINE2, SFN, SFR1, SGIP1, SHE, SHFL, SIRPB2, SIX1, SKP2, SLC11A2, SLC12A2, SLC12A7, SLC15A3, SLC16A12, SLC16A6, SLC19A1, SLC25A28, SLC25A37, SLC26A2, SLC2A11, SLC2A6, SLC35E2B, SLC38A5, SLC43A3, SLC7A2, SLFN5, SMAD3, SMAD6, SMAD9, SMIM10, SMOX, SMYD3, SNRPN, SNTA1, SOD2, SORBS1, SOX17, SP100, SP110, SP140L, SPC24, SPRY1, SPSB1, SQLE, SQOR, SQSTM1, STAP2, STAT1, STAT2, STC2, STEAP1, STEAP1B, STK10, STRBP, SULT1A1, SYBU, SYNE1, SYNPO2, TAP1, TAP2, TAPBP, TCAF2, TCF19, TENT5A, TFAP4, TFPI2, TFRC, TGFBR1, THBS1, THEM6, THEMIS2, THRA, THSD1, TIFA, TIMP4, TLE2, TLR2, TLR3, TM4SF1, TMEM106A, TMEM106C, TMEM132A, TMEM14A, TMEM156, TMEM171, TMEM204, TMEM217, TMEM229B, TMEM25, TMEM38A, TMEM64, TMEM87B, TMEM9, TMSB4X, TMT1A, TNF, TNFAIP2, TNFAIP3, TNFAIP6, TNFAIP8, TNFRSF1B, TNFRSF21, TNFSF10, TNFSF13B, TNIP1, TOX2, TRADD, TRAF1, TRAF3IP2, TRAFD1, TRANK1, TRIB1, TRIM21, TRIM22, TRIM25, TRIM47, TRIM5, TRIM7, TSC22D1, TSC22D3, TSHZ1, TSPAN15, TTC3, TYMP, UBE2E1, UBE2L6, USP15, USP18, USP54, UXS1, VCAM1, VLDLR, VMP1, VPS26B, WARS1, WASHC2A, WSCD1, WTAP, XAF1, XBP1, XDH, XRN1, YPEL2, YPEL3, ZBTB16, ZBTB18, ZC3H12A, ZC3H12C, ZC3HAV1, ZFP36L1, ZFPM2, ZFYVE26, ZHX3, ZNF281, ZNF367, ZNF395, ZNF438, ZNF48, ZNF618, ZNF697, ZNF703, ZNF827, ZNFX1
Column: 41598_2019_55409_MOESM2_ESM.xlsx-BMECs_NM-Unnamed_5
Caption: 726 genes were found to be differentially expressed in MafA exposed cells (Supplementary dataset **S2**)  Supplementary dataset 2

Genes (672): ABCA1, ABCA3, ABCA5, ABCB9, ABI3BP, ACADS, ACTBL2, ADAM17, ADAM8, ADGRF5, ADGRL1, AHR, AIF1L, ALDH4A1, ALKBH4, AMBRA1, ANGPT2, ANGPTL4, ANKS3, AP1S3, APOL1, APOL6, ARHGAP35, ARHGEF15, ARID5A, ARL5B, ARMC1, ARMCX1, ASB1, ATF3, ATG10, ATOH8, ATP10D, ATP13A3, ATP5MJ, ATP8B1, ATXN2L, AUNIP, B3GNT5, B4GALT1, B4GAT1, BAG1, BAZ1A, BBC3, BCAP29, BCL2L11, BCL6, BCL7A, BHLHE40, BIRC3, BLZF1, BRD3, BST2, C19orf47, C1QTNF1, C1R, C1S, C21orf58, C2CD4A, C2CD4B, C3, CACFD1, CADM3, CALCRL, CALR, CAPN10, CAVIN1, CAVIN2, CBX2, CBX6, CBX7, CC2D1A, CCDC142, CCDC71L, CCDC85B, CCHCR1, CCL2, CCL20, CCL5, CCNL1, CD274, CD40, CD44, CD47, CD55, CDC25A, CDH5, CDK17, CDR2L, CEACAM1, CEBPD, CETN3, CFLAR, CGAS, CKAP4, CLDN1, CLDN14, CLEC4E, CMPK2, CNDP2, CNKSR3, COL4A5, CORO2A, COXFA4L3, CPNE7, CREM, CRY2, CSF1, CSF3, CSRNP1, CST3, CTHRC1, CTSC, CTSS, CX3CL1, CXCL1, CXCL10, CXCL11, CXCL2, CXCL3, CXCL5, CXCL6, CXCL8, CYLD, CYP1B1, CYTH3, D2HGDH, DAB2, DCDC2, DCTN5, DDX39B, DDX60, DDX60L, DGCR8, DHCR7, DHX58, DIO2, DIXDC1, DNAJC5, DNER, DOCK4, DOCK7, DRAM1, DSCC1, DSE, DSP, DST, DUSP4, DUSP5, DUSP6, E2F2, E2F7, EFNA1, EFNB1, EFNB2, EGFL8, EGFR, EGR1, EMP1, EPSTI1, ERAP1, ERF, ERGIC1, ERN1, ESM1, ETS1, ETS2, ETV7, EVI5L, FAM168A, FAM171A2, FAM216A, FAM217B, FAM43A, FAM53B, FAS, FBN1, FBXO17, FGF5, FHOD1, FLT1, FOS, FOSL1, FOXF1, FOXN3, FOXO4, FST, FSTL1, FXR2, G0S2, GABBR1, GALNT15, GAS2L1, GATAD1, GATD1, GBP1, GBP2, GBP3, GBP4, GBP5, GCC1, GCH1, GCNT2, GDE1, GDF15, GDPD5, GFRA1, GGH, GIT1, GJA1, GK5, GMPR, GPR107, GPR176, GPR180, GREM1, HAUS7, HBEGF, HDAC10, HDAC3, HDAC7, HDAC9, HECW2, HERC5, HERC6, HES6, HEXA, HIF1A, HIF3A, HILPDA, HIVEP2, HLA-A, HLA-B, HLA-F, HMGCR, HMGCS1, HNRNPUL2, HPS3, HSH2D, ICAM1, IDI1, IER3, IFFO1, IFI35, IFI44, IFI6, IFIH1, IFIT2, IFIT3, IFIT5, IFNGR2, IGFBP6, IKBKE, IL15RA, IL17RA, IL1A, IL1B, IL1RN, IL24, IL32, IL4I1, IL6, IL6R, IL6ST, IL7R, ING4, INHBA, INPPL1, INSIG1, INTS6, IQCE, IRAK2, IRF1, ISG20, ITFG2, ITGA2, ITGB1, ITM2B, ITPA, JADE1, JAG1, JAK3, JDP2, JRK, JUN, JUNB, JUND, KBTBD6, KBTBD8, KCNAB3, KCNJ2, KDM4B, KDM6B, KDR, KLF10, KLF4, KMT5C, LACC1, LAMB3, LAMC2, LAMP3, LAP3, LDLR, LEMD3, LGALS3BP, LGALS9, LGMN, LIMS2, LIPA, LIPG, LONRF1, LPAR6, LRG1, LRRC32, LTA, LTB, LTB4R, LTBR, LYN, LYST, MAFF, MAML2, MAN2C1, MANF, MAOA, MARCKS, MARVELD1, MASTL, MAVS, MBD6, MDK, MEGF8, MEN1, METRN, MGMT, MIEF1, MLKL, MLLT6, MLXIP, MPI, MRPS25, MRPS28, MSMO1, MSX1, MT2A, MTSS2, MX1, MX2, MXD4, MYD88, MYL6B, MYO10, MYO1B, NAMPT, NAV3, NBN, NCEH1, NCKAP5, NCOA7, NDRG3, NDST1, NEBL, NEIL1, NEURL3, NFAT5, NFE2L3, NFIA, NFKB1, NFKB2, NFKBIA, NFKBIE, NFKBIZ, NID1, NIPAL3, NKX3-1, NME2, NOCT, NOMO1, NOTCH4, NPC1, NPC2, NPR3, NR2F6, NR4A2, NRP1, NT5C2, NT5C3A, NT5E, NTN4, NUAK2, NUB1, OAS1, OAS2, OASL, OAZ2, OSMR, OSTF1, P2RX4, P2RX7, PACS1, PACSIN3, PANX1, PARD6A, PARP12, PARP14, PCSK7, PDE10A, PDE4A, PDE4B, PDGFRL, PDIA5, PDIA6, PDP1, PDZD2, PECR, PEX26, PFDN6, PHF11, PHLDA1, PHLDB2, PIK3R3, PLA1A, PLA2G4C, PLA2R1, PLAT, PLAU, PLAUR, PLD1, PLEKHA4, PLOD2, PLPP3, PLSCR1, PMAIP1, PNKP, PNPT1, POLDIP3, POLR2E, POMGNT2, POP7, POU2F2, PPIL1, PPM1K, PPP1R12C, PPP1R37, PPP1R3E, PRKACA, PRKAG1, PRR15, PRR7, PSMB9, PSTPIP2, PTPN18, PTPRB, PTPRK, PTX3, PWWP3A, RAB11FIP1, RAB3D, RAB5C, RAB8B, RABAC1, RAD51D, RAD54L2, RALGAPA2, RALGDS, RAPGEF5, RBM38, RCAN1, RDH13, RECQL4, RELB, RHBDF2, RICTOR, RIGI, RIPK2, RIPOR3, RND1, RND3, RNF187, RNF19B, RNF213, RNF24, RNF41, RRAD, RSAD2, RTL10, RTP4, RXRA, SAA1, SAA2, SAMD9, SAMD9L, SAT1, SAT2, SCARB2, SCD5, SCMH1, SDC4, SDCBP, SECTM1, SELE, SELENOW, SEMA3A, SEMA3C, SEMA3D, SEMA6C, SERPINB8, SERPINB9, SERPINE2, SFN, SGIP1, SGSM2, SGSM3, SH2B1, SH3BP5L, SHE, SLC11A2, SLC12A2, SLC12A7, SLC15A3, SLC16A12, SLC16A6, SLC25A11, SLC25A28, SLC26A2, SLC2A6, SLC3A2, SLC43A3, SLC4A7, SLC71A1, SLC7A11, SLFN5, SMAD6, SMIM10, SMOX, SNPH, SOX12, SOX17, SP110, SPACA6, SPATA33, SPPL2A, SQLE, SQOR, SQSTM1, SRC, SRGAP2C, SRSF1, ST3GAL1, STAP2, STAT1, STAT2, STC2, STEAP1B, STK10, STK16, STK32C, SULT1A1, SULT1A2, SVEP1, SWI5, SWT1, SYNE1, SYNE2, TAP1, TBC1D4, TBCC, TBK1, TBKBP1, TCF3, TECPR1, TENM3, TENT5A, TFAP4, TFPI2, TGFB2, THBS1, THEM6, THEMIS2, THRA, THSD1, TIFA, TIMM8B, TIMP1, TIMP4, TLCD2, TLR2, TLR3, TM4SF1, TMBIM6, TMEM120B, TMEM129, TMEM156, TMEM171, TMEM177, TMEM217, TMEM229B, TMEM87B, TMT1A, TNF, TNFAIP2, TNFAIP3, TNFAIP6, TNFAIP8, TNFRSF10B, TNFSF10, TNFSF13B, TNIP1, TNRC18, TNS3, TPM2, TRAF1, TRAFD1, TRAIP, TRANK1, TRIAP1, TRIB1, TRIM21, TRIM22, TRIM32, TRIM5, TRIM52, TRNP1, TSC22D3, TSEN54, TTC19, TUBA4A, UBN1, UGCG, UNC119, UNC93B1, USP18, USP54, UXS1, VCAM1, VPS26B, VSIG10, VWA5A, WARS1, WSCD1, WTAP, XBP1, XRN1, ZBTB16, ZBTB18, ZC3H12A, ZC3H12C, ZCRB1, ZFPM2, ZFTA, ZFYVE19, ZHX3, ZKSCAN1, ZKSCAN4, ZKSCAN5, ZNF205, ZNF224, ZNF263, ZNF316, ZNF331, ZNF33B, ZNF37A, ZNF419, ZNF48, ZNF500, ZNF526, ZNF589, ZNF692, ZNF697, ZNF778, ZNF785, ZNF865
Column: 41598_2019_55409_MOESM2_ESM.xlsx-BMECs_MafA-Unnamed_1
Caption: 726 genes were found to be differentially expressed in MafA exposed cells (Supplementary dataset **S2**)  Supplementary dataset 2

Paper: PMC6904618 (part 1 of 2)
